Paper: PMC9976690
Gene lists read by software from the paper's tables and supplementary files (Rummagene). Names were converted to human gene symbols, whatever the organism studied; row order is not kept.

Column: 42235_2023_Article_359.pdf-5-Functions
Genes (5): F10, F11, F12, F8, F9

Column: 42235_2023_Article_359.pdf-10-Functions; 42235_2023_Article_359.pdf-11-Functions
Genes (10): ATP5PF, F10, F11, F12, F2, F3, F5, F7, F8, F9

Column: 42235_2023_Article_359.pdf-12-Functions; 42235_2023_Article_359.pdf-13-Functions
Genes (8): ATP5PF, F10, F2, F3, F5, F7, F8, F9
